Gene lists read by software from the paper's tables and supplementary files (Rummagene). Names were converted to human gene symbols, whatever the organism studied; row order is not kept.

Genes (25): NCAM1, FUT4, CD99, CD9, CD7, MME, CD19, CD2, IL3RA, CD8A, CD96, ANPEP, CD22, CD33, CD34, MPO, CD5, CD38, CD36, GP9, DNTT, CD4, CD14, KIT, FCGR1A
Column: Table1.docx-0-Cell_type

Paper: PMC11663633
